Paper: PMC8211698
Gene lists read by software from the paper's tables and supplementary files (Rummagene). Names were converted to human gene symbols, whatever the organism studied; row order is not kept.

Column: 41467_2021_23560_MOESM9_ESM.xlsx-Replicate_1-Supplementary_Data_6_Signature_matrix_for_different_myofibers
Caption: metabolic and signaling pathways in specific myofibers, thus leading to more defined PCG signatures (~44**6**)  Supplementary Data 6
Genes (401): ABCC5 ABHD16A ABI1 ABL1 ACADSB ACBD5 ACRBP ACSF2 ACSM5 ADD3 ADRB2 AFF1 AGAP3 AGFG1 AGO4 AGPAT5 AGT AHCTF1 AHCYL1 AK6 AKAP8 AKT3 ALDH5A1 ANKLE2 ANKRD40 ANO10 APOO APRT ARL5A ARMH3 ARVCF ASB1 ASB8 ASL ATIC ATP1A1 ATP6V0D1 ATRN B4GALT2 BECN1 BET1 BHLHE41 BLTP2 BMS1 BNIP1 BRD10 BRMS1L BSCL2 BSDC1 BUB3 C11orf68 C1QA C1QB C1QC C2CD5 C3 C9orf78 CAMLG CAVIN3 CCDC117 CCDC160 CCDC3 CCDC6 CCL19 CD209 CD248 CD302 CDC42BPB CDC50A CEP192 CIRSR CISH CLCC1 CLIC2 CLOCK CMPK1 CNDP2 CNOT1 CNOT2 CNOT9 CNST COA4 COG4 COL14A1 CPD CRAMP1 CREBZF CSF1R CSRP3 CYP51A1 CYTH3 DARS1 DCAF7 DCPS DDX23 DDX24 DMAP1 DMWD DNAJC14 DNAJC3 DNTTIP2 DOHH DOK7 DOT1L DPT DRG2 DUSP11 DUSP19 DYM EFL1 EFR3A EIF2B2 ELMO2 ELP6 EMC4 EMC7 EMP3 ENTR1 ETFRF1 EXOC1 EXOSC8 EYA4 FADS2 FAH FAM168B FARP1 FBXO9 FGFRL1 FOLR1 FOXJ2 GAS6 GDE1 GEMIN7 GET1 GFPT1 GGCX GLS GLTP GMPPA GMPS GOLIM4 GOLT1B GTF3A GULP1 HDAC2 HDAC7 HEXIM2 HIGD1B HNRNPLL HSCB HSF2 HSF4 HSPA14 IFNAR1 IFNGR1 ING2 INKA2 INTS11 IPO8 IPPK IRAK1 IRF2BP1 IRF3 IST1 ITM2A ITPRIP JDP2 JMJD8 KCTD3 KDM6A KIAA1143 KLHDC10 KLHDC3 KMT2E LARGE1 LARS1 LDLRAD4 LEPROT LETM1 LHFPL6 LHPP LIG3 LIMD1 LIMK1 LIN7C LINGO1 LMBRD1 LMF1 LPCAT3 LRRC8A LRWD1 LSM2 LTBR LYSMD2 LYSMD3 MAFF MAFG MAGEH1 MAGIX MAPK9 MARCHF5 MARCHF9 MAU2 MBP MCRIP1 ME1 MED1 METTL17 METTL22 METTL26 METTL9 MFAP1 MFN1 MGAT4B MGLL MIMS2 MITF MMGT1 MMP2 MRPL34 MRPS10 MRPS7 MSS51 MTIF3 MTX2 MUS81 MYH4 MYL3 MYOZ2 NAA60 NFIL3 NIPA2 NMD3 NOL4L NPEPPS NUCKS1 NUFIP2 NUP153 NUP54 NUPR1 OSBP OTUD5 PAQR9 PBX1 PBX3 PCCA PCID2 PCSK6 PDCD4 PDGFRB PDK3 PDPK1 PEX13 PGGT1B PGLS PHAX PHF20L1 PHKG1 PHLDB1 PIM3 PITPNB PITPNM1 PLAAT3 PLCD1 PLEKHA1 PLGRKT PLSCR3 POLR1E POP7 PPA1 PPFIA3 PPP1CA PPP1R15B PPP2R1B PRELID1 PRKAG3 PRKD3 PRKRA PRR33 PSKH1 PTPN11 PUS7 PWWP3B PYGO1 RAB12 RAB4A RANBP9 RASGEF1B RBM6 RENBP RGL1 RHBDL1 RIPK1 RNASEK RNF111 RNF122 RNF128 RNF166 RNF19B RPAP1 RPF1 RPL26L1 RPL7L1 RPP40 RPS6KB2 RUFY1 RUVBL1 S100A6 SCAMP4 SCCPDH SCN4A SDC2 SEC11A SEC13 SECISBP2L SEL1L SELENOO SENP8 SF3A1 SHISA5 SIRT3 SIX4 SLC1A5 SLC29A1 SLC31A1 SLC4A2 SLC4A7 SMARCA5 SMCR8 SNRPD1 SNX13 SNX6 SORD SOX6 SPHK2 SPNS1 SRRM1 STAB1 STAU2 STOM STRIP2 STT3B SUGP2 SUPT5H SWSAP1 TACO1 TAF5L TAOK2 TARDBP TARS1 TENT5C TFAM THYN1 TLE1 TM9SF2 TMEM115 TMEM184B TNFSF12 TPD52 TRIM45 TSHZ1 TUBB6 TXNDC12 TXNRD2 TYROBP TYW3 UBE2V2 UBE3B UCP3 UPF2 USP14 USP16 USP22 VBP1 VPS37B VPS50 VTA1 WDR41 WHAMM WIPF3 WNT5B WSB2 YAF2 YIF1B YIPF2 ZBED5 ZBTB35 ZBTB45 ZBTB7B ZC3HC1 ZDHHC5 ZEB2 ZFP30 ZNF16 ZNF205 ZNF292 ZNF384 ZNF503 ZNF639 ZNF75D ZNF821

Column: 41467_2021_23560_MOESM9_ESM.xlsx-Replicate_2-Gene_name
Caption: metabolic and signaling pathways in specific myofibers, thus leading to more defined PCG signatures (~44**6**)  Supplementary Data 6
Genes (396): AASS ABAT ABCA8 ABI3BP ACBD3 ACP2 ACP4 ADAM9 ADCY3 ADD3 ADIPOQ ADIRF AGTR1 AIRIM ALKBH4 ALYREF ANAPC13 ANGPTL2 ANKRD13B ANKRD28 ANKRD34A ANTXR2 ANXA1 AP5B1 APBB2 APH1A APLF ARF5 ARFRP1 ARID1B ARL2BP ARPC5 ASAP1 ASB12 ASB13 ASB15 ASB18 ASB8 ASCC3 ASXL1 ATG12 ATG4B AZI2 B3GAT3 B3GLCT BATF3 BET1 BIRC5 BLOC1S2 BLOC1S5 BNIP1 BRPF3 BTBD10 C1QA C1orf122 C4A C9orf40 CALCOCO1 CAMKK1 CAMTA1 CARD19 CBR4 CCDC107 CCDC167 CD209 CD302 CEP120 CEP295 CEP63 CERCAM CIAO1 CIAPIN1 CIART CKAP5 CNN1 CNOT8 CNPPD1 COL14A1 COL18A1 COMMD8 COMMD9 COPB1 COPG1 COPZ2 CSNK1G2 CUL2 CUTC CYBA CYBRD1 DAGLA DBNL DCAF1 DCTPP1 DDX39A DEGS1 DENND1A DESI1 DHDH DHRS7B DIABLO DNAAF10 DNAJB12 DTWD1 DTWD2 DTX2 DUSP12 DYNLT3 EBAG9 EBF2 EBF3 ECH1 EIF2AK2 ELMOD3 ERBB2 EVI5L EXOSC5 EZH1 FAM13A FAM217B FASN FBH1 FBXO3 FBXO42 FCER1G FERRY3 FGFR1 FGFR1OP2 FHIP1B FHL5 FHOD3 FN1 FNDC7 GAB1 GALNT16 GDF9 GEMIN4 GEMIN5 GIT2 GMNN GNPAT GPC3 GPD2 GPS2 GRK4 GSTO1 GTF2F2 GTPBP10 H1-0 HAGHL HARS1 HCFC2 HDAC10 HDGFL2 HECA HECTD4 HERC2 HEXIM2 HMG20A HTATSF1 IBTK ID1 IFNGR1 IFT172 IL10RB INKA2 INTS7 INTS8 IPO9 IRF2BP1 ITGBL1 JAG1 KATNAL1 KCNQ5 KIZ KLHL23 KRAS LANCL2 LHPP LRP3 LRWD1 LSM4 LSM6 LTBP1 LYRM7 LYSMD2 LYSMD3 MAD1L1 MAGIX MALT1 MAMSTR MAN1C1 MAP2K6 MAPK7 MBTD1 ME1 MED22 MEX3D MIA3 MIDEAS MLXIP MOB4 MOCS2 MPDZ MRPL36 MT-ATP8 MTSS1 MUS81 MYBPH MYH11 MYH4 MYO6 MYOZ2 NAA15 NAA35 NADK2 NAGA NCAPD2 NCOA5 NEK1 NET1 NFE2L2 NFKB1 NOPCHAP1 NPM3 NSF NT5DC2 NTF4 NUBP1 NUP160 NUP85 NXF1 OAS2 OBSL1 ODC1 PABPN1 PARP2 PAXIP1 PBLD PBX3 PCBD1 PCOLCE PDCD10 PDCD4 PDE4D PFKFB4 PGAP2 PHF11 PI4KA PIGU PLAU PLOD3 PLXNA1 PM20D2 PMP22 PMS1 PMVK POFUT4 POLD2 POLH PPIL2 PPP1R26 PPT2 PRKAA1 PRKAG3 PRMT7 PRUNE1 PTCD2 PTGFRN PUM2 RAB32 RAB35 RAB9A RABGAP1 RABGEF1 RALA RCC1L REXO4 RFESD RGMA RHBDL1 RIPK1 RNASEK RNF19B RORA RPP25L RSBN1 SAC3D1 SAYSD1 SCAMP2 SCAPER SCCPDH SDCCAG8 SEC24A SENP8 SERHL2 SESN2 SFRP4 SFSWAP SGF29 SGPL1 SKIL SLC12A7 SLC16A5 SLC1A5 SLC22A17 SLC25A17 SLC25A43 SLC26A6 SLC29A2 SLC38A9 SLC4A1AP SLC5A10 SLC60A2 SLC7A6OS SMAD7 SMIM14 SNAPIN SNCG SNRPA SNX9 SOCS5 SOCS6 SRF SS18L1 STAG1 STARD10 STMN1 STN1 STON2 STYXL1 SULT1A3 SUV39H2 SYS1 TBC1D7 TCP11L2 TEK TENT4A TERB1 TFIP11 TGFB2 TIMP1 TMEM123 TMEM126B TMEM127 TMEM243 TMEM50B TNIP1 TNRC18 TOR1A TPP1 TRAFD1 TRAM2 TRIOBP TRMU TSFM TSR2 TTI2 TTYH2 UBE2E3 UBE2G2 UBE3D UBLCP1 USP34 USP40 USP7 USPL1 UTP18 VAC14 VMP1 VPS16 VPS45 VPS54 VTA1 WDR33 WDR36 WDR77 WDR82 WNK1 YIPF2 YJU2B YTHDF1 YTHDF2 ZBTB35 ZC3H7B ZDHHC14 ZDHHC3 ZDHHC4 ZER1 ZFAND2A ZFYVE16 ZMAT5 ZNF16 ZNF512B ZNF654 ZNFX1 ZRANB1

Column: 41467_2021_23560_MOESM8_ESM.xlsx-PCG-Gene_symbol
Caption: markers for type I, IIA, and IIB myofibers (Pearson’s r > 0.4, P < 0.0**5**)  Supplementary Data 5
Genes (1240): AAMP AAR2 AARS1 ABCA8 ABCC9 ABCF1 ABCG4 ABHD17B ABHD18 ABLIM1 ACAA2 ACAD10 ACAD9 ACADL ACADS ACADVL ACAT1 ACO2 ACOT13 ACSF2 ACSL1 ACSS1 ACSS2 ACSS3 ACTN2 ACTN3 ACTR1B ACVR1B ACVR2B ADGRA3 ADGRG1 ADISSP ADK ADSL ADSS1 AFAP1L1 AFG1L AFTPH AGBL4 AGL AGO4 AHCYL1 AHCYL2 AIFM1 AK1 AKAP1 AKAP8 AKAP8L AKIRIN1 AKR1B1 AKR1C2 ALAD ALAS1 ALDH3A2 ALDOA ALKBH5 ALKBH7 ALS2CL AMFR AMIGO1 AMPD1 ANAPC5 ANKFY1 ANKMY2 ANKRD10 ANKRD2 ANKRD28 ANKRD33B ANKRD40 ANKZF1 ANO1 ANO5 AP2B1 AP4B1 AP4E1 APEH APPL1 AR ARF5 ARFGAP2 ARFGEF2 ARG2 ARHGAP24 ARHGAP35 ARHGEF10L ARID3A ARIH2 ARL2BP ARMC6 ARMC8 ART1 ASB14 ASB15 ASB16 ASB18 ASB2 ASIC1 ASPH ATF4 ATG101 ATG4A ATL2 ATMIN ATP11C ATP1B4 ATP2A1 ATP2A2 ATP2B1 ATP2C1 ATP5F1C ATP5F1D ATP5IF1 ATP5MC1 ATP5ME ATRNL1 AUP1 B3GALNT2 B3GAT3 B3GLCT B4GALT2 B4GAT1 BABAM1 BAZ1B BCAP29 BCAP31 BCKDK BCLAF3 BCS1L BDH1 BFAR BIN1 BLMH BLTP1 BLTP2 BLVRB BMP2K BMPR1A BPGM BSDC1 BTNL9 BTRC C14orf93 C2CD3 C7orf25 C8G C9orf72 CA4 CACHD1 CACNA2D1 CACNA2D3 CACUL1 CALM1 CALM3 CAMK2G CAND2 CAP2 CAPN3 CAPZA2 CARHSP1 CARNS1 CASQ1 CASQ2 CAST CCAR1 CCDC107 CCDC124 CCDC160 CCDC25 CCDC28A CCDC43 CCDC47 CCDC6 CCDC8 CCDC81 CCDC9 CCDC91 CCNDBP1 CCNYL1 CD36 CDAN1 CDC16 CDC25A CDC37L1 CDCA7L CDKAL1 CEBPG CELF1 CEP295 CEP85L CERS5 CERT1 CFAP298-TCP10L CFDP1 CFL2 CHCHD10 CHMP4B CHMP7 CHRNA1 CHST10 CIAO1 CIB2 CITED2 CLCN3 CLINT1 CLIP1 CLK3 CLOCK CLTB CLUH CLYBL CMYA5 CNOT11 CNOT9 COIL COLGALT2 COMMD4 COP1 COPS4 COPS7A COQ4 COQ8A CORO6 COX16 COX4I1 COX5A COX8A COXFA4 CPD CPT1B CPT2 CRHR2 CROT CRPPA CRYAB CRYBG3 CSE1L CSF3 CSGALNACT2 CSPP1 CSRP2 CTCF CTNNBL1 CTR9 CTSF CUL1 CUL4A CUL5 CXCL12 CXCR4 CXXC1 CYB5R1 CYC1 DBT DCAF10 DCAF5 DCAF6 DCAF8 DCTN4 DCUN1D2 DCXR DDB2 DDI2 DDRGK1 DDX1 DDX19B DDX23 DDX25 DDX46 DECR1 DEK DELE1 DENND1B DENND2B DENND5A DERL1 DES DGKH DHODH DHRS4 DHX29 DHX32 DHX57 DICER1 DIPK1A DIS3L DKK2 DMD DMP1 DNAJA3 DNAJB2 DNAJC1 DNAJC2 DNAJC25 DNAJC7 DOCK6 DPP4 DPYSL2 DUSP16 DUSP26 DUSP3 DYRK2 E2F6 EBAG9 ECHS1 ECI2 ECPAS ECSIT EDEM3 EEF2K EFCAB7 EFNA1 EFR3A EGF EGFLAM EGLN3 EHBP1L1 EIF2B2 EIF2B5 EIF2D EIF2S2 EIF3I EIF4A2 EIF4G2 ELOA ELP1 EMC3 EMC4 EMC7 EML1 ENO3 ENOX2 ENPP4 EPB41 EPDR1 EPHX1 ERBIN ERCC6L2 ESAM ESRRA ESYT2 ETFA ETFB ETFDH EXOC4 EXOC5 EXOC8 EYA4 FABP3 FAM114A2 FAM149B1 FAM168B FAM174A FAM174B FAM185A FAM199X FAM217B FAM78A FASTK FASTKD4 FAXC FAXDC2 FBP2 FBXL17 FBXL4 FBXO25 FBXO45 FBXO9 FBXW11 FBXW4 FBXW5 FBXW7 FEM1A FEZ2 FGD6 FGF13 FGF9 FGGY FHL1 FIBP FILIP1L FLAD1 FLOT1 FMNL3 FNBP4 FOCAD FOXJ3 FRAT2 FSD2 FXR1 FXR2 FZD1 FZD4 FZD7 GAB2 GADD45GIP1 GADL1 GALNT11 GAPDH GBA2 GBE1 GCLM GFOD1 GFPT1 GHDC GKAP1 GLCE GLRX5 GOLGA3 GOLGA4 GOSR1 GOT1 GPA33 GPAM GPBP1L1 GPD1 GPD2 GPI GPR137C GPS2 GPT GRID2IP GRK4 GSTK1 GTF2E2 GTF3A GTPBP2 GTPBP8 H2AZ1 HABP4 HACD1 HACL2 HADH HADHA HADHB HAGHL HBS1L HCCS HCFC2 HCN1 HCN2 HDAC11 HDAC2 HDGF HDHD5 HEATR3 HECA HECTD1 HEMK1 HEXIM1 HEXIM2 HEY1 HHATL HIBADH HIF1AN HIPK3 HJV HMGCL HMGN2 HNRNPLL HOOK2 HOXD8 HPN HRC HRH4 HS3ST5 HS6ST1 HSCB HSD17B10 HSD17B8 HSDL1 HSDL2 HTRA1 HYPK IARS1 IBA57 ICA1 ID1 ID3 IDE IDH2 IDH3B IDI1 IFRD2 IGSF1 IKBKB IKBKG IKZF2 ILK ILRUN IMMT IMP3 ING2 INPP5B INPP5J INSR IRS2 ITGA2B ITGB6 ITPRIP ITSN1 IWS1 IZUMO1 JADE1 JAK1 JPH1 JPT1 JSRP1 KANK3 KANSL3 KATNB1 KBTBD12 KCMF1 KCNJ11 KCNJ3 KCNS3 KDM2A KDM5C KDR KEAP1 KIF1B KLC1 KLC4 KLHDC10 KLHDC3 KLHL23 KLHL24 KLHL31 KLHL33 KLHL7 KLHL8 KMT5B KPNA1 KPNA3 KPNA6 KPNB1 KRI1 KRT80 KTN1 LANCL1 LAP3 LAPTM4B LARP1 LARS2 LAS1L LDHB LGALSL LGI1 LIAS LIMCH1 LIMK1 LIMS2 LIN9 LINGO1 LMBR1L LMBRD1 LMBRD2 LMCD1 LMO2 LMOD2 LNX2 LONP1 LPL LRP2BP LRRC20 LRRC28 LRRC41 LRRC58 LRRN1 LSMEM1 LTAP1 LYSMD1 MACROD1 MAD1L1 MADD MAF MAN2A2 MAP2K1 MAP3K20 MAP9 MAPK14 MAPK4 MAPK6 MAPK9 MAPKAPK5 MAPRE2 MARCHF5 MARF1 MARK3 MARS1 MATCAP1 MAU2 MAVS MAX MAZ MBD3 MBNL1 MBP MCCC1 MCM7 MCRS1 MCU MDH1 MDH2 MDM2 ME2 MED12L MED13 MED13L MED24 MED8 MEF2A MEGF11 MEMO1 MFN2 MFSD11 MGST3 MIA3 MICOS13 MIGA2 MIIP MIPEP MITF MKRN1 MKRN2OS MLH3 MLX MMP15 MON1A MORC2 MOSMO MRPL58 MSI2 MSRB3 MSTN MTDH MTFR1L MTMR1 MTMR3 MTMR8 MTR MTX3 MVB12A MVB12B MYBPC1 MYBPC2 MYH14 MYH7B MYL1 MYL11 MYL12A MYL2 MYL3 MYO18B MYO9A MYOM1 MYOM3 MYORG MYOT MYOZ1 MYOZ2 MYOZ3 MYPN N4BP1 NAA30 NAA50 NAPEPLD NARS2 NBAS NBN NCAPD3 NCEH1 NDFIP2 NDRG2 NDRG4 NDUFA1 NDUFA10 NDUFA11 NDUFA13 NDUFA8 NDUFA9 NDUFAB1 NDUFB7 NDUFC2 NDUFV1 NEDD1 NEDD4 NEDD9 NEK9 NEURL2 NFATC3 NFKBIL1 NFS1 NIPSNAP2 NKIRAS1 NLRX1 NMI NMRAL1 NNT NOP14 NOSIP NOTCH4 NPEPPS NRBP1 NRDC NRG4 NSDHL NSMCE1 NT5C1A NT5C2 NTMT1 NUDC NUDT13 NUDT15 NUDT7 NUP35 NUP50 OAZ1 OGA OGT OPN4 OPTN OSBP OSBPL11 OSBPL6 OTUD3 OTUD7B OXSR1 PACSIN3 PAFAH1B1 PAIP1 PALM2AKAP2 PANK4 PAQR3 PARD3 PARK7 PARP3 PBX3 PCBP4 PCCB PCDH12 PCF11 PCGF5 PCGF6 PCID2 PCM1 PCMT1 PCMTD1 PCYOX1 PCYT1A PDE4B PDE4DIP PDK3 PDLIM1 PDLIM7 PDS5A PDZRN3 PEBP4 PFKFB1 PFKFB4 PFKM PFN2 PGAM2 PGK1 PGM1 PGM2L1 PHB2 PHC2 PHF10 PHF24 PHKA1 PHKA2 PHKB PHKG1 PHYH PI4KA PI4KB PIGC PIK3C2B PIK3R1 PINK1 PIP4K2B PITHD1 PKN2 PLA2G7 PLAA PLCD4 PLCL2 PLD3 PLEKHB1 PLEKHO1 PLIN3 PLIN5 PLPP7 PLXNB1 PM20D2 PNCK PNISR PNPLA2 PNPLA7 PNPO POGLUT2 POLD2 POLG POLR1B POLR1D POLR3A POLR3D POMGNT1 PPA2 PPIF PPM1A PPM1G PPM1J PPP1R14B PPP1R3A PPP1R3G PPP2CA PPP2R5A PPP3CA PPP3CB PPP4R3A PRDX2 PRDX4 PRKAA2 PRKAB2 PRKAG1 PRKAG3 PRKCA PRKG1 PRMT1 PRMT3 PRMT7 PROX1 PRR33 PRRG1 PRRG2 PSMA4 PSMB10 PSMD2 PSMD4 PSMD6 PSMD8 PSME1 PTER PTK2 PTP4A2 PTPN11 PTPN3 PTPN4 PWWP3A PYGM QKI QTMAN RAB11FIP2 RAB12 RAB28 RAB29 RAB3GAP2 RAB5C RAB6A RAB7A RABGGTA RAD23B RAF1 RALA RALY RAP1GDS1 RASSF3 RASSF9 RB1CC1 RBSN RC3H2 RCAN2 RCSD1 RDH10 RDX REEP1 REST RETREG2 RFLNA RGS3 RGS5 RHOBTB1 RHOBTB3 RILPL1 RMND5A RNF11 RNF139 RNF14 RNF141 RNF150 RNF170 RNF216 RNF220 RNF34 RNF5 RNPS1 ROBO4 RORC RPL3L RPLP2 RPRD1A RPS6KA3 RPS6KB1 RPS6KB2 RPUSD4 RRAGD RSPO3 RTCB RTF1 RTN4 RUBCNL RUFY2 RUFY3 RUNDC1 RXYLT1 RYK RYR2 S100A1 SAC3D1 SAFB2 SAMTOR SAR1B SARS1 SAT1 SBNO1 SCAF8 SCAMP2 SCAP SCAPER SCARB2 SCARF1 SCRN3 SCYL3 SDHB SDR39U1 SEC24B SECISBP2 SELENBP1 SEMA7A SENP2 SENP6 SEPHS1 SERPINF1 SESN1 SETBP1 SETD3 SETD7 SFMBT1 SGCA SGMS1 SGSM3 SH3BGR SH3BP5 SH3BP5L SH3GL3 SHE SHISA2 SHPRH SIRT5 SKIC3 SLC12A2 SLC16A1 SLC16A13 SLC16A5 SLC16A7 SLC1A3 SLC1A4 SLC20A2 SLC22A16 SLC25A13 SLC25A36 SLC25A44 SLC26A6 SLC31A2 SLC35E4 SLC35F1 SLC35G1 SLC37A4 SLC3A2 SLC41A1 SLC44A1 SLC45A2 SLC5A3 SLC5A4 SLC67A2 SLC7A5 SLCO5A1 SLK SLN SLTM SMARCD3 SMC1A SMG5 SMIM8 SMOC1 SMPDL3B SMTN SNAI3 SNRNP35 SNX2 SNX21 SNX6 SOCS7 SOD2 SOX6 SPATA20 SPATS2L SPOPL SPR SRL SRPRA SRRT SSNA1 SSPN ST13 ST3GAL1 ST3GAL2 ST3GAL5 ST3GAL6 ST8SIA5 STAC3 STARD7 STAT5A STAT5B STAU1 STAU2 STEAP3 STK11 STK38 STRADB STRAP STRBP STRIP2 STRN3 STRN4 STUB1 STX10 STX18 SUCLG2 SUMO3 SURF1 SYNPO2 SYS1 SZRD1 TAB2 TAF7 TARS1 TBC1D9B TCAP TCEA3 TCP11L1 TECRL TENT5C TERF2IP TEX2 TFCP2 TFDP1 TFDP2 TFEB TFIP11 TGFB2 THAP1 THAP11 THAP7 THNSL2 THRA THRB TIMM17A TIMM29 TIMM44 TLE1 TLK2 TM2D2 TMBIM6 TMC7 TMEM101 TMEM109 TMEM134 TMEM144 TMEM170B TMEM184A TMEM185A TMEM203 TMEM205 TMEM220 TMEM266 TMEM53 TMEM9 TMEM9B TMOD4 TMUB1 TMX4 TNNC1 TNNC2 TNNI1 TNNI2 TNNI3 TNNT1 TNNT3 TNPO1 TNPO3 TNRC6B TOM1L1 TOMM40L TPI1 TPM1 TPM3 TPMT TPRG1L TPX2 TRAP1 TRAPPC4 TRDN TREX1 TRIP10 TRIP12 TRNP1 TRPC4AP TRPM4 TSPAN3 TSPAN31 TSR1 TSR2 TTC13 TTL TTLL7 TUBA4A TUFM TWF2 TXNDC15 TXNDC16 TXNL4A TXNRD2 UACA UBE2Q1 UBE2QL1 UBE2S UBP1 UBR2 UBR3 UBR5 UBXN1 UBXN2A UCHL5 UEVLD UHMK1 UNC45B UPF2 UQCC6 UQCR10 UQCRC1 UQCRC2 USH1C USO1 USP11 USP13 USP19 USP24 USP25 USP45 USP47 USP48 USP7 USP9X VAPA VCP VDAC1 VDAC3 VKORC1L1 VLDLR VPS11 VPS41 VPS51 VSIG10 VWA8 WASHC1 WBP1 WBP1L WDR41 WDR45 WDR55 WDR59 WDR7 WDR70 WDR77 WDR91 WFIKKN1 WHAMM WIPI1 WNK3 WWP1 XIAP XPO4 YARS1 YBEY YIF1A YIPF6 YJU2B YY1 ZBED1 ZBTB11 ZBTB18 ZBTB40 ZBTB7B ZC3H12C ZC3H6 ZCCHC24 ZCCHC9 ZDHHC14 ZDHHC3 ZDHHC4 ZEB2 ZFAND2B ZFAND6 ZFAT ZFP1 ZFYVE19 ZFYVE9 ZHX1 ZMAT5 ZMYND11 ZNF106 ZNF143 ZNF148 ZNF219 ZNF24 ZNF251 ZNF318 ZNF326 ZNF384 ZNF410 ZNF639 ZNF652 ZNF75A ZNF821 ZNF853 ZRANB1 ZSWIM8 ZYG11B

Column: 41467_2021_23560_MOESM8_ESM.xlsx-TUCP-Unnamed_6
Caption: markers for type I, IIA, and IIB myofibers (Pearson’s r > 0.4, P < 0.0**5**)  Supplementary Data 5
Genes (25): ALDH3A2 ANO1 CCDC141 CWC27 CYP27A1 DMD EEA1 EIF3H GSK3B HNRNPU ITPR1 NEURL2 POLD1 RASGRP3 RBFOX1 RORA RPAP3 SIVA1 SLC12A2 SP100 TERF2IP TMEM161B UVRAG WDTC1 ZFYVE9

Column: 41467_2021_23560_MOESM8_ESM.xlsx-TUCP-Unnamed_9
Caption: markers for type I, IIA, and IIB myofibers (Pearson’s r > 0.4, P < 0.0**5**)  Supplementary Data 5
Genes (9): ASPDH INF2 KARS1 PCIF1 PPFIA1 PRKAG3 TTN TXNDC12 ULK2

Column: 41467_2021_23560_MOESM8_ESM.xlsx-TUCP-Unnamed_12
Caption: markers for type I, IIA, and IIB myofibers (Pearson’s r > 0.4, P < 0.0**5**)  Supplementary Data 5
Genes (5): ADAT1 GARIN5A RAB3B SLC47A1 TTLL4

Column: 41467_2021_23560_MOESM8_ESM.xlsx-LncRNA-Unnamed_6
Caption: markers for type I, IIA, and IIB myofibers (Pearson’s r > 0.4, P < 0.0**5**)  Supplementary Data 5
Genes (146): ABCA6 ADAMTSL1 ADCK5 AMPD1 AMZ2 ANLN AP5M1 ARMCX6 ATP11C ATP7A ATXN7L2 BAHD1 BEND3 BICRAL BMPR2 BOLL BTBD9 BTC CACNA1S CCDC124 CCDC14 CCDC141 CCDC68 CCNT2 CCNYL1 CLOCK CRPPA CSDE1 CSNK1G1 CSNK2A1 CTH DCLRE1A DMD DPCD EGF EHD2 EIF3H EXOSC10 FAM199X FBXL17 FECH FHIT FNDC3B FOXN3 GAREM2 GARRE1 GAS2 GLO1 GPAT3 HOXD9 IFT81 IMMP2L IRS2 ITPR1 KATNAL1 KDM3B KIAA1191 KIAA1671 KLHL29 L1TD1 LARP4B LIN54 LPCAT2 LUC7L3 MAF MAP4K3 MAPRE2 MAPT MATCAP2 MBD5 MRPL22 MRPS6 MSL3 MTR NFIA NOAZFP NUF2 PDZRN3 PFN2 PGAM2 PGM1 PHF20L1 PIK3IP1 PLCB1 POU2F1 PPM1B PPM1L PPP6R1 PRKAA2 PRKCE PRKN PSMD5 PTPDC1 QTMAN RAB33B RBFA RBM48 RCC1L RERE REST REV1 RFESD RHOBTB3 RNF144B RNF20 RORA RSPO3 SCAND1 SCFD2 SCYL1 SDE2 SELP SETD7 SGMS1 SLC25A21 SLC40A1 SLC5A6 SMARCAL1 SMCHD1 SMIM14 SMIM8 SNX14 SOX5 SRPRA STAM STARD13 SYNPO2 TM7SF3 TMEM182 TTC28 UBE2E2 UBE3A USP15 VBP1 WDR75 WIPI1 WNK1 XPO6 XYLT2 ZCCHC17 ZNF148 ZNF217 ZNF274 ZNF684 ZNF75D ZYG11B

Column: 41467_2021_23560_MOESM8_ESM.xlsx-LncRNA-Unnamed_9
Caption: markers for type I, IIA, and IIB myofibers (Pearson’s r > 0.4, P < 0.0**5**)  Supplementary Data 5
Genes (89): ABCA9 AMPD1 ARPC3 ARSG ATMIN BLZF1 BRCC3 BTBD9 C6orf163 CASP7 CASTOR2 CHEK2 CNPY3 CREB1 DAPK2 DENND2C DGAT1 DTNA EFCAB7 EHBP1L1 ETF1 EXO5 EXOC1 EXOC5 FABP3 FBXW2 FBXW4 FGFR1OP2 GEMIN2 GEMIN5 GPI GTF2H1 GTPBP4 H3-3A HACD1 HOXD4 IVD LPIN2 LRIT3 LRPPRC MATCAP2 MIPOL1 MON2 MRPL27 MRPS24 MYOZ2 NARS1 NOA1 NOP58 ORC4 OSBPL11 PATZ1 PDSS2 PEX1 PGAP4 PLCL1 PREB RAB10 RBCK1 RHOBTB3 RNF150 RPS5 RPUSD4 SBK1 SEPTIN7 SETD7 SGF29 SLC40A1 SLC5A3 SLC67A2 SRBD1 STYXL2 SUMF1 SYNCRIP SYPL2 TAF9B TARDBP THAP9 THOC3 TMEM9 TNNT1 TTN TUT4 TXNL4A UGDH WFIKKN2 ZEB2 ZNF169 ZNF449

Column: 41467_2021_23560_MOESM8_ESM.xlsx-LncRNA-Unnamed_12
Caption: markers for type I, IIA, and IIB myofibers (Pearson’s r > 0.4, P < 0.0**5**)  Supplementary Data 5
Genes (44): ABCA8 ACBD3 ACVR2A APOBR ARL10 CENPN CIAO2A CNOT8 DENND2C EEPD1 EIF4ENIF1 FAM133B HOXD1 HSBP1L1 HSPA9 IGFN1 KHK LRRC59 MED21 METTL21A MROH1 MTCP1 MTFMT MTRES1 NAA30 NPM3 PEX6 PODN PSMA5 RAD9B RDH13 SEC31A SIMC1 SLC25A45 SLC35A1 SPAG9 SPATA9 SRM TBC1D20 TIRAP TRAPPC6B VOPP1 ZFP69B ZNF329

Column: 41467_2021_23560_MOESM8_ESM.xlsx-LncRNA-Unnamed_15
Caption: markers for type I, IIA, and IIB myofibers (Pearson’s r > 0.4, P < 0.0**5**)  Supplementary Data 5
Genes (20): AMIGO1 CLN3 DPF2 FUNDC2 GPX7 HOXD8 NRAS OGA PNN PPIB PPP2R5D SIRAL1 SLC66A2 SMAP2 SPG21 TMEM214 TONSL URGCP ZNF292 ZNF544

Column: 41467_2021_23560_MOESM8_ESM.xlsx-LncRNA-Unnamed_18
Caption: markers for type I, IIA, and IIB myofibers (Pearson’s r > 0.4, P < 0.0**5**)  Supplementary Data 5
Genes (9): ADNP2 F8 FOXRED1 GSTM4 MAPRE3 MEA1 SENP8 SNX1 TNNI3

Column: 41467_2021_23560_MOESM8_ESM.xlsx-circRNA-Host_gene_symbols_name
Caption: markers for type I, IIA, and IIB myofibers (Pearson’s r > 0.4, P < 0.0**5**)  Supplementary Data 5
Genes (166): ABCC4 ACAT1 ADCY1 ADGRA3 AFG1L AGL AMPD1 ANKRD2 ANKRD28 ASH1L ASPH ATM ATP1A1 ATP1B3 ATP2A1 ATP2A2 ATRX BCLAF3 BMPR1A BRAF BRD4 BTBD7 BTC CDC123 CFDP1 COL14A1 DAG1 DCAF5 DLG1 DMD EDC3 EDRF1 EGF EHMT1 EML1 EPS15 EPS15L1 ERBIN ERP44 ESCO1 ETFDH FBP2 FGGY GADL1 GALC GANC GARRE1 GKAP1 GLG1 GPR137C HDAC2 HS2ST1 HTRA1 IDE IGFN1 ITFG1 KDM4B KIF1B KLC1 LRRFIP1 LUC7L MACROH2A1 MAN1A2 ME1 MEF2A MGA MINDY3 MIX23 MLIP MNAT1 MSRB3 MTHFS MTMR3 MTSS1 MVB12B MYBPC1 MYBPC2 MYL1 MYLK2 MYO9A MYOM1 MYOZ2 NADK2 NBN NCOR1 NDFIP2 NDUFS1 NEB NFAT5 NFATC1 NR2C1 NT5DC3 PABPC4 PAN3 PCCB PDLIM1 PDZRN3 PFKFB1 PGM1 PGM2L1 PHC3 PHKB PICALM PKN2 PLCB1 PPFIBP2 PPM1D PPP6R2 PRKAA2 QKI RABGAP1 RAD23B RANBP9 RBM6 RHBDD1 RHOBTB1 RPS6KA3 RPS6KB1 RRAGD SEC13 SETX SFMBT1 SLC35E1 SLC38A4 SLC7A8 SLTM SMAD3 SMAD4 SOX6 SPIN1 ST3GAL6 STAG2 STAU2 STRN3 SUGCT SUSD1 TASOR TBC1D12 TBC1D4 TDRD3 TECRL TGM1 TNNT1 TNRC6A TRIP11 TTLL7 UBE2K UBQLN1 UBR3 USP24 USP25 USP47 VDAC1 VLDLR VMP1 VPS13C WDR75 WHAMM WWP1 ZBTB44 ZC3H6 ZFAND6 ZHX1 ZMYM4 ZNF644 ZZZ3
